Paper: PMC6114032
Source: Rummagene, which extracts columns of genes from supplementary tables. Genes are given as human symbols even where the study used another organism, and not in the table's order.

Column: 40164_2018_Article_111.nxml--Mutation
Caption: with 2 years of recurrent cutaneous squamous cell carcinoma of the left temple (Fig. **1**)  List of mutations identified in next-generation sequencing with potential treatments, adapted from the patient’s FoundationOne® reportERBB3NF2CDKN2ACARD11FAT1LRP1BRUNX1T1TERT promoterTP53
Genes (8): CARD11, CDKN2A, ERBB3, FAT1, LRP1B, NF2, RUNX1T1, TP53
